Paper: PMC6754173 (part 1 of 2)
Source: Rummagene, which extracts columns of genes from supplementary tables. Genes are given as human symbols even where the study used another organism, and not in the table's order.

Column: NIHMS1532632-supplement-sup_tab3.xlsx-3_Neuron-like_specific_genes-Unnamed_2
Caption: while the remainder were exclusive to individual subgroups (13–20%; Figure 6c, ED Figure 9e, **Supplementary Table 3**)  Supplementary Table 3: Comparison of neuronal-like cells between MB subgroups
Genes (252): ABCC8, ACHE, ACKR1, ACTC1, ACTL6B, ADCYAP1, ADGRG1, AFAP1, AKAP6, ANK3, ANKS1B, AP5M1, APBB1, APC, APOL4, ASIC1, ATAT1, ATCAY, ATP1A3, ATP6V0D1, ATP6V1G2, B3GAT1, BAIAP2, BASP1, BSCL2, BTBD8, C11orf87, C6orf62, CA10, CADM3, CADPS, CALM1, CAMK4, CASP3, CBLN1, CCND2, CD200, CDH18, CDK5R1, CELF2, CELF4, CEP170, CERKL, CFAP298, CHGB, CLASP2, CLIC1, CNR1, CNTNAP2, CRMP1, DACH1, DBN1, DCTN1, DCTN2, DDAH2, DDX31, DGKB, DISP3, DLGAP1, DNAJC6, DOCK4, DPP6, DPYSL2, DPYSL3, DPYSL4, DPYSL5, DRAXIN, DUSP26, DYNC1H1, DYNC1I2, DYNC1LI2, EBF1, ELAVL2, ENO2, ENOX1, EOMES, EPB41L4A, ESYT2, EZR, FAM174B, FEZ1, FNBP1, FNBP1L, FSTL4, FXYD6, GADD45A, GAP43, GNAO1, GNG2, GNG3, GOLGA8A, GOLGA8B, GPC6, GPM6A, GRIA2, GRIK1, GRIK2, GRM8, H2BC21, H3-3B, HSPA1A, HSPA1B, ID2, ILK, INA, ITSN1, JPT1, KCNIP4, KHDRBS2, KIDINS220, KIF1A, KIF1B, KIF3C, KIF5A, KIF5C, KLC1, KLF7, LDLRAD3, LINGO2, LMX1A, LRRN3, MAB21L1, MAP1B, MAP1LC3A, MAP1LC3B, MAP2, MAP6, MAPT, MARCKS, MEIS2, MFAP2, MLLT11, MLLT3, MPP3, MTSS1, MTUS1, MYL6, MYT1L, NBEA, NEDD4L, NEUROD1, NEUROD4, NFIA, NFIB, NFIX, NHLH1, NHLH2, NNAT, NOVA1, NREP, NRN1, NRXN1, NSG1, NTRK1, PARM1, PAX6, PBX3, PCDH9, PDE4B, PDLIM7, PEG10, PELI2, PGAP1, PHF20L1, PIK3R1, PKIA, PLD3, PLPPR1, PLXNA2, PNMA1, PTHLH, PTPRN, PTPRO, PTPRR, RAB6A, RALGAPA2, RALYL, RASSF4, RBFOX2, RBM24, RELN, RGMB, RHBDD2, ROBO1, ROBO2, RPGRIP1, RPH3A, RTN1, RTN3, RUFY2, RUNDC3B, RUSC2, S100A6, SCARB2, SCG2, SCN3B, SELENOW, SEMA6A, SEPTIN3, SERINC1, SGCB, SH3BGRL3, SH3BP5, SH3GL2, SKA2, SLC6A3, SNCAIP, SNN, SOX11, SOX4, SPOCK2, SPTAN1, SPTBN1, SSTR2, ST18, ST6GALNAC5, ST8SIA2, STMN1, STMN2, STMN4, STXBP1, SYT1, SYT11, SYT4, TAGLN2, TAGLN3, TERF2IP, TIGAR, TMEM178A, TMEM59L, TMEM94, TNIK, TP53INP2, TPH1, TRIM2, TRIM36, TRIM9, TSPAN13, TUBA1A, TUBB2A, TUBB2B, TUBB3, UBE2E3, UBE2L6, UCHL1, UNC5D, USP22, WDR47, YPEL2, ZBTB18, ZC2HC1A, ZNF385D

Column: NIHMS1532632-supplement-sup_tab2.xlsx-2a_NMF_Programs-Unnamed_1
Caption: was applied to define underlying transcriptional programs specific to each tumour (ED Figure 5a,b; **Supplementary Table 2a**)  Supplementary Table 2: Transcriptional programs
Genes (80): ADSL, AHCY, AKR1B1, ALDH1A3, ANKRD6, BAIAP2L2, BIRC5, BOC, CA4, CALB1, CCNB1, CCNB1IP1, CCNB2, CCNG1, CD320, CDK1, CDKN3, CKS1B, CKS2, CLEC18A, CLNS1A, CXCR4, CYP26A1, DCC, DDIT4, DKK1, DKK2, DNAJB1, EIF3E, EMB, FABP5, FOS, GASK1B, GCSH, GEM, GLT8D2, GMNN, H3-3A, H4C3, HMGB2, KIF22, KPNA2, LTA4H, MAD2L1, MCM3, MCM7, MFAP4, MGP, MYC, NRIP2, NTN5, NTRK3, NUSAP1, PCLAF, PCNA, PDC, PDIA2, PGF, PLEKHF2, PTTG1, RASL11B, RNASEH2A, RPL12, RRM2, S100A11, SERPINF1, SPRY2, SRPRB, TATDN1, TMED3, TMED9, TOP2A, TVP23B, TYMS, UBE2C, UBE2T, UFC1, VIM, ZFP36L1, ZWINT

Column: NIHMS1532632-supplement-sup_tab2.xlsx-2a_NMF_Programs-Unnamed_2
Caption: was applied to define underlying transcriptional programs specific to each tumour (ED Figure 5a,b; **Supplementary Table 2a**)  Supplementary Table 2: Transcriptional programs
Genes (70): AKAP6, AQP3, ARL6IP5, ASIC1, BSCL2, CA10, CADM3, CADPS, CASP3, CHGA, CHGB, CKB, CNTN2, CPNE4, CRIP2, DBI, DPYSL3, EBF1, ENO2, FEZ1, FSTL5, GNB3, GNG2, GNG3, H1-2, H2BC21, ID2, IGFBPL1, INA, KCNH7, KCNIP4, KIF5C, KIFAP3, KLC1, LDLRAD3, LMO3, MAB21L1, MAP1LC3B, MAP2, MLLT11, NEUROD1, NEUROG1, NNAT, NRN1, NSG1, NSG2, PCDH9, PTPRO, PTPRR, RAB6A, RALYL, RASSF4, RTN1, SCG2, SH3GL2, SLC17A6, SNAP25, SSTR2, STMN2, STMN4, SYT11, SYT4, TAGLN3, TPH1, TUBB2A, TUBB2B, TUBB3, UBE2E3, UCHL1, UNC119

Column: NIHMS1532632-supplement-sup_tab2.xlsx-2a_NMF_Programs-Unnamed_3
Caption: was applied to define underlying transcriptional programs specific to each tumour (ED Figure 5a,b; **Supplementary Table 2a**)  Supplementary Table 2: Transcriptional programs
Genes (88): ABHD12B, ACKR3, ACSS2, ALDH9A1, ANP32E, ANXA2, APCDD1, ATP1A2, BCO1, BIRC5, BTG2, CA4, CALCB, CCBE1, CCNB1, CCNB2, CD44, CD9, CDC20, CDK1, CENPU, CES1, CKAP2, CKS1B, CKS2, CLU, CNN3, COL1A1, CST3, CTSK, CYTL1, DCN, DCT, DCXR, DEK, DNAJC9, EDN3, EGR3, H2AZ1, HMGB2, HMGN2, ID3, IER3, IFITM1, IFITM2, IFITM3, ILK, INPP5K, JUNB, KLF10, KPNA2, LAMP5, LDHA, LGALS3, LHFPL6, LRRC17, LUM, MAD2L1, MFAP4, MT2A, NPC2, NR4A1, NUSAP1, PCDH8, PCNA, PDE6H, PLTP, PMAIP1, PMEL, PPP1R1B, PRDX6, PTGDS, PTN, PTTG1, RANBP1, RBP1, SERPINF1, SNRPB, TOP2A, TUBA1B, TUBB4B, TYMS, UBE2C, UBE2T, VIM, WIF1, WNT16, ZFP36

Column: NIHMS1532632-supplement-sup_tab2.xlsx-2a_NMF_Programs-Unnamed_4
Caption: was applied to define underlying transcriptional programs specific to each tumour (ED Figure 5a,b; **Supplementary Table 2a**)  Supplementary Table 2: Transcriptional programs
Genes (84): ALDH1A3, ANAPC13, ASF1B, BIRC5, CA4, CBR1, CCN1, CCNA2, CCNB1IP1, CCNB2, CCNG1, CDCA4, CDCA5, CDK1, CENPM, CENPU, CHGA, CKS1B, CKS2, CPNE4, CXCR4, CYB5A, DCN, DNAJC9, DNPH1, ECI2, FAP, FCER2, FOXS1, GCSH, GINS2, GNG5, GPX3, H2AZ1, H3-3A, H4C3, HES6, HIGD2A, HMGB2, IFITM3, INTS12, KCNIP4, KRT14, LAPTM4A, LAPTM4B, MAD2L1, METTL5, MGP, MRPL50, NANS, NDUFB5, NUSAP1, OSTC, PBK, PCBD1, PCLAF, PCNA, PLTP, POLR1H, PRC1, PSMG1, PTTG1, RIDA, RNASEH2A, SCP2, SDHD, SERPINF1, SKIC8, SLC13A4, SOSTDC1, TGIF1, TK1, TMEM123, TMEM219, TMEM244, TOP2A, TOR3A, TSPO, TYMS, UBE2C, UBE2T, VIM, WDR74, ZWINT

Column: NIHMS1532632-supplement-sup_tab2.xlsx-2a_NMF_Programs-Unnamed_5
Caption: was applied to define underlying transcriptional programs specific to each tumour (ED Figure 5a,b; **Supplementary Table 2a**)  Supplementary Table 2: Transcriptional programs
Genes (69): ART3, ASF1B, AURKB, BIRC5, CDC20, CDK1, CDKN3, CENPH, CENPK, CENPM, CENPU, CHODL, CKAP2, CKS1B, CKS2, CLK4, CTHRC1, DPYSL3, EGR1, EML1, EPHB6, FANCI, GMNN, GNB3, GPM6A, H2AC6, H4C3, HMGB2, ITM2B, JUN, KIF22, KLHDC8A, LMO3, MAD2L1, MELK, MFAP2, NEFL, NEFM, NMU, NUF2, NUSAP1, PALMD, PBK, PCLAF, PCNA, PDLIM7, PRC1, PTTG1, RAD51AP1, RNASEH2A, RRM1, RRM2, SEZ6L, SMC4, STMN2, TMEM106C, TMEM176A, TMEM176B, TOP2A, TPX2, TRMT9B, TSC22D1, TTR, TUBB2A, TUBB2B, TYMS, UBE2C, UBE2T, ZWINT

Column: NIHMS1532632-supplement-sup_tab2.xlsx-2a_NMF_Programs-Unnamed_6
Caption: was applied to define underlying transcriptional programs specific to each tumour (ED Figure 5a,b; **Supplementary Table 2a**)  Supplementary Table 2: Transcriptional programs
Genes (80): ACOT7, ANK3, ATP1A3, ATP6V1G2, BIRC5, BTBD8, CASP3, CCNB1, CCNB2, CDC20, CDK1, CDKN3, CENPU, CKB, CKS1B, CKS2, CNTN1, CNTN2, DBI, DPP6, DUSP26, EBF1, ENO2, EPHB6, FEZ1, GAP43, GGH, GMNN, GNB3, GNG3, GPC6, HMGB2, ID2, IMPDH1, IMPG2, INA, KIF22, KIF2C, KIF5C, KPNA2, MAD2L1, MAP1B, MAP1LC3A, MFAP2, MLLT11, NELL2, NEUROD1, NSG2, NUF2, NUSAP1, PBK, PCDH9, PCLAF, PCNA, PKIA, PTPRO, PTTG1, RRM2, RTN1, SCG2, SCG5, SH3GL2, SLITRK6, SSTR2, STMN2, STMN4, SYT4, TAGLN3, TK1, TMEFF2, TOP2A, TPX2, TRIM9, TUBB2A, TUBB3, TYMS, UBE2C, UBE2T, UCHL1, ZWINT

Column: NIHMS1532632-supplement-sup_tab2.xlsx-2a_NMF_Programs-Unnamed_7
Caption: was applied to define underlying transcriptional programs specific to each tumour (ED Figure 5a,b; **Supplementary Table 2a**)  Supplementary Table 2: Transcriptional programs
Genes (79): ALDOC, AMBRA1, BMERB1, BMP4, C11orf87, C18orf32, CA10, CA4, CELF4, CFAP298, CIAO2B, CKB, CNR1, COA4, DDAH2, DDIT4L, DLK1, DNAJC10, DPYSL3, DYNLT1, ENO2, FOS, GAP43, GLT8D2, GNG3, GPM6A, GRIK2, GTF3A, H3-3A, IGFBPL1, INA, KCNIP4, LEMD1, MAB21L1, MAP1LC3B, MEST, MFAP2, MFAP4, MLLT11, MTHFD2, MYOT, NDUFB8, NEUROD1, NGRN, NHLH1, NME1, NOP16, NPS, NSG2, OCIAD2, PCSK9, PKIA, PLEKHF2, PRCP, RAB1A, RALYL, RELN, RIDA, RTN1, RUVBL1, SEC11C, SERINC1, SH3GL2, SLC26A7, ST18, STMN2, SYT4, TERF2IP, THBS4, TMEM147, TMEM51, TMSB10, TUBA1A, TUBB2A, UBE2E3, UBE2L6, UCHL1, UNC119, ZEB2

Column: NIHMS1532632-supplement-sup_tab2.xlsx-2a_NMF_Programs-Unnamed_8
Caption: was applied to define underlying transcriptional programs specific to each tumour (ED Figure 5a,b; **Supplementary Table 2a**)  Supplementary Table 2: Transcriptional programs
Genes (85): ADAMTS1, ADSL, AHCY, ALDH1A3, ARC, ART3, ATP1A2, CA4, CALCB, CALCRL, CCN1, CCNB1IP1, CD9, CDHR1, CES1, CLDN1, COL1A1, CPZ, CRABP2, CRYAB, CXCR4, DCN, DCXR, DPH5, EDN3, EFNA5, EGR2, EIF3F, EIF3M, ENPP2, ESD, EXOSC5, FAP, FBL, FHIT, FOXS1, FRZB, GFAP, GPR78, H3-3A, IFITM3, IMPDH2, JUNB, LGALS1, LRRC17, MMP11, MRPL3, MRPS35, MYC, NDUFB5, NOA1, NOB1, NPR3, OSTC, PGM1, PLK2, POLR3D, PPP1R1B, PRL, PROM1, PTEN, RAMP3, RASL11B, RBP1, RIDA, RNASEH2B, RPL36AL, S100A10, SELENOP, SERPINF1, SLC20A2, SLC7A8, SOCS3, SOSTDC1, SPARC, SPARCL1, TATDN1, THOC7, TMEM176B, TMEM233, TMEM98, TNFRSF11B, TPPP3, UTP18, ZFP36

Column: NIHMS1532632-supplement-sup_tab2.xlsx-2a_NMF_Programs-Unnamed_9
Caption: was applied to define underlying transcriptional programs specific to each tumour (ED Figure 5a,b; **Supplementary Table 2a**)  Supplementary Table 2: Transcriptional programs
Genes (66): ABHD14A, BIRC5, CA10, CCNB1, CCNB2, CDC20, CDHR1, CDK1, CDKN3, CENPM, CENPU, CKAP2, CKS1B, CKS2, CTSK, FBXO5, GFPT2, GGH, GMNN, H2AZ1, H3-3A, HMGB2, IGF1, KCNA5, KCNIP1, KIF22, KPNA2, KRT17, LRRN3, MAD2L1, MCM3, MFAP2, MYOC, MZT1, NEUROG1, NRN1, NUF2, NUSAP1, OCIAD2, OTOR, PBK, PCDH9, PCLAF, PCNA, PHGDH, PTTG1, RAMP3, RGS17, RNASEH2A, RRM2, SCG5, SELENBP1, SMC4, SOCS2, SOSTDC1, SPON2, SYT4, TMEM176B, TMPO, TOP2A, TPX2, TUBA1B, TYMS, UBE2C, UBE2T, ZWINT

Column: NIHMS1532632-supplement-sup_tab2.xlsx-2a_NMF_Programs-Unnamed_10
Caption: was applied to define underlying transcriptional programs specific to each tumour (ED Figure 5a,b; **Supplementary Table 2a**)  Supplementary Table 2: Transcriptional programs
Genes (59): ACAT2, ADGRB3, ASF1B, ATP6V1G2, BRINP3, CACNA2D1, CDCA5, CELF4, CENPH, CENPK, CENPU, CSRP2, DHFR, DNAJC9, DPYSL3, DUT, FANCI, FNBP1L, GINS2, GMNN, GNG2, GPM6A, GRIK1, H1-2, H1-3, H1-4, H3C11, H4C3, HLA-A, KCNB2, KHDRBS2, LIG1, LMO3, MAL2, MAP2, MCM3, MLLT11, MTSS1, NNAT, PCLAF, PCNA, RAD51AP1, RANBP1, RBFOX2, RNASEH2A, RRM2, SERINC1, SPOCK1, STMN2, TK1, TUBA1A, TUBB2A, TUBB2B, TUBB3, TYMS, UBE2E3, UBE2T, UHRF1, ZWINT

Column: NIHMS1532632-supplement-sup_tab2.xlsx-2a_NMF_Programs-Unnamed_11
Caption: was applied to define underlying transcriptional programs specific to each tumour (ED Figure 5a,b; **Supplementary Table 2a**)  Supplementary Table 2: Transcriptional programs
Genes (55): ABHD14B, ANXA2, BIRC5, CCNB1, CCNB2, CCNG1, CDC20, CDCA3, CDCA8, CDK1, CDKN3, CENPF, CKS2, DNPH1, EXOSC5, FAM162A, GLIPR2, GNG5, HIGD2A, HLX, HMGB2, HSPB1, KIF23, KIF2C, KNSTRN, KPNA2, MAD2L1, MGP, MRPL45, MRPS24, MYC, NEK2, NMU, NUF2, NUSAP1, OSTC, PBK, PIMREG, PLK1, POLR1D, PPA1, PRC1, PTRHD1, PTTG1, RABEPK, SACK1D, TATDN1, TKT, TOP2A, TPX2, TROAP, TSPO, TTR, UBE2C, YIF1A

Column: NIHMS1532632-supplement-sup_tab2.xlsx-2a_NMF_Programs-Unnamed_12
Caption: was applied to define underlying transcriptional programs specific to each tumour (ED Figure 5a,b; **Supplementary Table 2a**)  Supplementary Table 2: Transcriptional programs
Genes (59): ATP1A2, ATP1B1, AURKB, BIRC5, CAPS, CCNB2, CD9, CDK1, CDKN3, CENPM, CENPU, CKS1B, CKS2, COL13A1, CPNE6, CST3, DKK2, ESM1, FEN1, GMNN, H4C3, HMGB2, ITM2C, KIF22, LAMP5, LGALS3, LRP4, MAD2L1, MCM3, MGP, MT3, NUSAP1, PCLAF, PCNA, PHGDH, PLTP, PNMT, PPP1R1B, PPP2R2B, PTGDS, PTTG1, QPCT, RNASEH2A, RRM2, S100A10, S100B, SELENOP, SEPTIN4, TK1, TMEM233, TMEM59L, TOP2A, TPX2, TUBA1B, TYMS, UBE2C, UBE2T, WNT16, ZFP36

Column: NIHMS1532632-supplement-sup_tab2.xlsx-2a_NMF_Programs-Unnamed_13
Caption: was applied to define underlying transcriptional programs specific to each tumour (ED Figure 5a,b; **Supplementary Table 2a**)  Supplementary Table 2: Transcriptional programs
Genes (57): ABHD16A, AMHR2, APCDD1, ARL6IP5, BMP4, BSCL2, BTG2, CASP3, CLDN11, COL16A1, COL1A2, CRABP2, DDIT3, DUSP1, FOS, GALNT15, GLT8D2, GSN, H2AC6, H2BC5, HEY1, JUN, KHDRBS2, LHX9, LRRTM2, LTC4S, MAP1LC3A, MFAP4, NME2, OSTC, P4HA1, PACC1, PCDH9, PCSK9, PKIA, PLXDC1, PPP1R15A, PRMT8, PSAT1, RASL11B, RGMB, RTN1, SELENBP1, SFRP2, SLC17A6, SLC1A3, SMIM14, STC1, STMN2, STX12, TAL2, TNC, TUBA1A, TUBB2A, WLS, ZDHHC22, ZNF667

Column: NIHMS1532632-supplement-sup_tab2.xlsx-2a_NMF_Programs-Unnamed_14
Caption: was applied to define underlying transcriptional programs specific to each tumour (ED Figure 5a,b; **Supplementary Table 2a**)  Supplementary Table 2: Transcriptional programs
Genes (55): ALG3, ALKBH2, ANKRD36, BTBD8, CADPS, CAMK4, CASP3, CD320, CGRRF1, CLK1, COA4, DDIT4L, DGKB, EXOSC5, GLRX3, GNG2, GNG3, GNGT1, H3-3A, KIF5A, MDK, METTL5, MMADHC, MRPL40, MRPS33, MYOG, NOP16, PDC, PDLIM1, PIK3R1, PLD6, POLR2G, POLR3D, RABEPK, SCG2, SCHIP1, SHTN1, ST6GALNAC5, STMN4, TAGLN2, THSD7A, TMEM147, TMEM176B, TMEM233, TMEM59L, TOP1MT, TPH1, TPM2, TRIM9, UBL3, UBL7, VIM, ZNF254, ZNF581, ZNF83

Column: NIHMS1532632-supplement-sup_tab2.xlsx-2a_NMF_Programs-Unnamed_15
Caption: was applied to define underlying transcriptional programs specific to each tumour (ED Figure 5a,b; **Supplementary Table 2a**)  Supplementary Table 2: Transcriptional programs
Genes (41): AURKB, BIRC5, CCNA2, CCNB1, CCNB2, CDC20, CDK1, CDKN3, CENPF, CENPH, CENPM, CENPU, CKS1B, CKS2, DTYMK, GGCT, GINS2, H4C3, HMGB2, KPNA2, MAD2L1, MCM5, NCAPG, NUF2, NUSAP1, OIP5, PBK, PCLAF, PCNA, PRC1, PTTG1, RNASEH2A, TACC3, TK1, TOP2A, TPX2, TYMS, UBE2C, UBE2T, UHRF1, ZWINT

Column: NIHMS1532632-supplement-sup_tab2.xlsx-2a_NMF_Programs-Unnamed_16
Caption: was applied to define underlying transcriptional programs specific to each tumour (ED Figure 5a,b; **Supplementary Table 2a**)  Supplementary Table 2: Transcriptional programs
Genes (60): ACOT7, ASF1B, ATP6V0D1, BIRC5, BSCL2, CASP3, CCNA2, CCNB2, CDC20, CDCA3, CDCA5, CDK1, CDKN3, CKS1B, CMSS1, CPNE6, CRIP2, CXCR4, DCTN3, DDIT4, DUSP26, FAM241B, GAP43, GNB3, GNG3, H3-3A, H4C3, HMGB2, KIF22, LGALS1, LRRN3, MAD2L1, MELK, MGP, MXD3, NDUFA12, NHLH1, NRN1, NTRK1, NUF2, NUSAP1, PBK, PCK2, PRC1, PRPH, PTTG1, RAD51AP1, RRM2, STMN2, STMN4, SVBP, TACC3, TOP2A, TPX2, TUBB2A, TUBB3, TYMS, UBE2C, UBE2T, ZWINT

Column: NIHMS1532632-supplement-sup_tab2.xlsx-2a_NMF_Programs-Unnamed_17
Caption: was applied to define underlying transcriptional programs specific to each tumour (ED Figure 5a,b; **Supplementary Table 2a**)  Supplementary Table 2: Transcriptional programs
Genes (57): ACKR3, ARHGEF3, ATP1A2, BTG2, CACNA2D1, CD164, CDO1, CEP70, CNIH1, COA5, CPLX3, CPNE6, DDIT4L, DEGS1, DKK2, DNAJB9, EGR1, EPHA3, FLRT3, FOS, FRMD6, FSTL5, GABARAPL1, GET1, GLT8D2, H2BC21, HK2, ID1, ID3, IFI44, IRX6, KHDRBS2, LUM, NAPB, NET1, NRP1, P4HA1, PPP2R2B, PRNP, PTP4A3, RAMP3, RND3, SELENBP1, SERINC3, SERPINE2, SLC16A4, SLC1A3, ST7, TAFA4, TNC, TOB1, TOGARAM2, TRIB2, UBE2E3, UNC119, VTN, WLS

Column: NIHMS1532632-supplement-sup_tab2.xlsx-2a_NMF_Programs-Unnamed_18
Caption: was applied to define underlying transcriptional programs specific to each tumour (ED Figure 5a,b; **Supplementary Table 2a**)  Supplementary Table 2: Transcriptional programs
Genes (59): ADGRG1, AHCY, ATP1A3, ATP5MC1, BRMS1L, C1QBP, CASP3, CKB, DCTPP1, DUSP26, EBF1, EXOSC5, GALNT14, GEM, GGCT, GNG11, GNG3, GNL3, GPR155, H3-3A, HSPA1B, IER3, IGFBPL1, INSM1, JPT1, MAP1B, MGP, MLLT11, MRPS33, NEFM, NEUROD1, NHP2, NXT1, OCIAD2, OSTC, PCNA, PDCL3, PKIA, PPA1, PTGR1, PYCR1, RELN, RGS2, S100A10, SEZ6L, SLC16A1, SSTR2, ST6GALNAC5, STMN2, STMN4, STX12, SYT11, TAGLN2, TAGLN3, TP53INP2, TSPO, TUBA1A, TUBB2A, TUBB3

Column: NIHMS1532632-supplement-sup_tab2.xlsx-2a_NMF_Programs-Unnamed_19
Caption: was applied to define underlying transcriptional programs specific to each tumour (ED Figure 5a,b; **Supplementary Table 2a**)  Supplementary Table 2: Transcriptional programs
Genes (58): ABHD14A, ARL4D, ASF1B, CASP3, CD200, CDC20, CDCA4, CDCA7, CDK1, CDKN3, CENPM, CENPU, CKS1B, CLTB, CSRP2, FSTL5, GAP43, GINS2, GRIA2, GRIK1, H4C3, HMGB2, IGFBPL1, KHDRBS2, LRRN3, MAD2L1, MTHFD2, NEUROD4, NUF2, NUSAP1, ORC6, PAPSS1, PBK, PCLAF, PCNA, PFN2, PHYHIPL, PLPPR4, RAB3C, RNASEH2A, RND3, RRM2, SARAF, SYT4, TBCC, TK1, TOP2A, TPX2, TRPM3, TTR, TYMS, UBE2C, UBE2T, UHRF1, UNC119, VTN, VWA5A, ZWINT

Column: NIHMS1532632-supplement-sup_tab2.xlsx-2a_NMF_Programs-Unnamed_20
Caption: was applied to define underlying transcriptional programs specific to each tumour (ED Figure 5a,b; **Supplementary Table 2a**)  Supplementary Table 2: Transcriptional programs
Genes (57): APCDD1, ATP5MC1, CDK1, CENPU, CKAP2, CKS1B, CKS2, CLIC1, COPS9, DCXR, DNPH1, DPM3, GINS2, H2AC18, H2AC19, H4C3, HELLS, HMGB2, ID3, IFI6, IFITM3, KPNA2, MAD2L1, MCM2, MCM3, MCM5, MCM6, MELK, MRPL20, MRPL54, MT1E, MT1X, MT2A, NDUFS7, NOP10, NPPA, NR4A1, NUSAP1, PAM16, PCLAF, PCNA, PET100, PKMYT1, PTN, RNASEH2A, RRM2, S100A11, S100A13, S100A4, SMC4, TOP2A, TYMS, UBE2C, UBE2T, UHRF1, VAMP5, ZWINT

Column: NIHMS1532632-supplement-sup_tab2.xlsx-2a_NMF_Programs-Unnamed_21
Caption: was applied to define underlying transcriptional programs specific to each tumour (ED Figure 5a,b; **Supplementary Table 2a**)  Supplementary Table 2: Transcriptional programs
Genes (56): AADAT, ART3, ATF3, ATP1A2, B2M, BHLHE40, BTG2, CA4, CCNL1, CHGA, CPNE6, CPNE9, CRABP2, CST3, DBI, DDIT3, DISC1, DNAJB1, DUSP1, ESM1, FEZ1, FOS, FOSB, GABPA, GLIPR2, GNG11, GNG5, GPRC5B, HSPA1B, JUNB, LAMP5, LAPTM4A, LMNA, MFAP2, MFAP4, MLLT3, NOL4, NR4A1, OSR2, PDGFC, PPP1R15A, RASL11B, ROBO3, RTN4, SEPTIN4, SERINC5, SERTAD1, SLC1A5, SLC1A7, SOCS3, TCEA3, TGIF1, TMEM176A, TNFRSF11B, TPM1, ZFP36

Column: NIHMS1532632-supplement-sup_tab2.xlsx-2a_NMF_Programs-Unnamed_22
Caption: was applied to define underlying transcriptional programs specific to each tumour (ED Figure 5a,b; **Supplementary Table 2a**)  Supplementary Table 2: Transcriptional programs
Genes (57): AANAT, ABHD14A, AMHR2, ARHGEF3, ARL4D, ARRDC3, ASS1, C5orf15, CACNA2D1, CCDC93, CCSER1, CD320, CDC123, COA3, CPNE4, DIPK2A, DKK2, DOK5, EEF1E1, EPS8, ETNK1, FABP5, FMOD, GFPT2, GLT8D2, H3-3A, HEY1, KHDRBS2, LINGO2, MAP2K6, MFAP4, N4BP2L2, NAPB, NDUFA8, NDUFAB1, PARL, PIGF, PJA2, PLEKHB1, PRNP, PTEN, RASGEF1B, RGR, RUVBL1, SCOC, SCP2, SDHB, SDHD, SGK1, STOM, THOC7, TMEM50B, TRIM36, UBE2E3, UFC1, VWA5A, ZNF460

Column: NIHMS1532632-supplement-sup_tab2.xlsx-2a_NMF_Programs-Unnamed_23
Caption: was applied to define underlying transcriptional programs specific to each tumour (ED Figure 5a,b; **Supplementary Table 2a**)  Supplementary Table 2: Transcriptional programs
Genes (41): ASF1B, AURKB, BIRC5, CCNA2, CCNB1, CCNB2, CDC20, CDCA3, CDK1, CDKN3, CENPM, CKAP2, CKS1B, CKS2, DTYMK, GMNN, H4C3, HMGB2, KIF22, KPNA2, MAD2L1, MXD3, NDC80, NMU, NUF2, NUSAP1, PBK, PCLAF, PCNA, PKMYT1, PRC1, PTTG1, RNASEH2A, RRM2, TOP2A, TPX2, TROAP, TYMS, UBE2C, UBE2T, ZWINT

Column: NIHMS1532632-supplement-sup_tab2.xlsx-2a_NMF_Programs-Unnamed_24
Caption: was applied to define underlying transcriptional programs specific to each tumour (ED Figure 5a,b; **Supplementary Table 2a**)  Supplementary Table 2: Transcriptional programs
Genes (58): ATP6V0B, BSCL2, CADPS, CASP3, COA3, COPS6, CPLX3, CSRP2, CST3, CXADR, DBI, DGUOK, DPYSL3, EBF1, EBNA1BP2, EIF3K, ENO2, GAP43, GNG3, GPX1, GSTP1, GTF3C6, H2AC6, H3-3A, ID1, KIF5C, LTAP1, MAP1B, MAP1LC3A, MRPS34, MT1X, NDUFA12, NDUFB8, NEUROD4, NHP2, NME1, NOP10, OCIAD2, OST4, PAFAH1B3, PCDH9, PPA1, PSMC1, PTPRO, RTN1, SCG2, SNAP25, STMN2, STMN4, TAGLN2, TALDO1, TMEM59L, TOMM5, TRMT112, TUBB2B, TUBB3, ZNF385D, ZNF83

Column: NIHMS1532632-supplement-sup_tab2.xlsx-2a_NMF_Programs-Unnamed_25
Caption: was applied to define underlying transcriptional programs specific to each tumour (ED Figure 5a,b; **Supplementary Table 2a**)  Supplementary Table 2: Transcriptional programs
Genes (30): ASF1B, AURKB, BIRC5, CCNA2, CCNB2, CDC45, CDCA5, CDK1, CDKN3, CENPM, H4C3, KIF22, MAD2L1, MXD3, NUSAP1, PCLAF, PCNA, PKMYT1, PRC1, PTTG1, RACGAP1, RRM2, TK1, TOP2A, TPX2, TYMS, UBE2C, UBE2T, UHRF1, ZWINT

Column: NIHMS1532632-supplement-sup_tab2.xlsx-2a_NMF_Programs-Unnamed_26
Caption: was applied to define underlying transcriptional programs specific to each tumour (ED Figure 5a,b; **Supplementary Table 2a**)  Supplementary Table 2: Transcriptional programs
Genes (29): ANKRD46, ATF2, BBS10, CDK17, CLK1, CLK4, DDIT4, EPS8, FBXL5, GABRG2, GNAI1, NDUFA8, PAPSS1, PCDHB5, PJA2, PLXDC2, PPP1R15A, RAB30, REEP5, SLC25A46, SLC39A6, STX12, TRIB2, TWF1, UBE2D1, VAT1L, ZNF727, ZNF91, ZNF92

Column: NIHMS1532632-supplement-sup_tab2.xlsx-2a_NMF_Programs-Unnamed_27
Caption: was applied to define underlying transcriptional programs specific to each tumour (ED Figure 5a,b; **Supplementary Table 2a**)  Supplementary Table 2: Transcriptional programs
Genes (29): ATP5MC1, ATP6V1E1, CCDC90B, CLPP, COA3, DBI, DGUOK, DPM1, FIS1, GPX1, HS3ST1, IFI6, LSM10, MRPL12, MRPL28, MRPL9, NME1, NOP10, NTHL1, NUDT16L1, NUDT5, PDCD5, PGLS, PSMC1, PSME1, RNF181, RSPO3, TMEM258, TXN2

Column: NIHMS1532632-supplement-sup_tab2.xlsx-2a_NMF_Programs-Unnamed_28
Caption: was applied to define underlying transcriptional programs specific to each tumour (ED Figure 5a,b; **Supplementary Table 2a**)  Supplementary Table 2: Transcriptional programs
Genes (30): ACHE, APP, ATP6V1G2, CA10, CNTN1, CPNE4, CRMP1, ELMO1, GRIA2, INA, ITFG1, NAP1L5, NPY1R, PRNP, PTPRR, REEP5, RTN1, SCOC, SERINC3, SERPINI1, SLC17A6, SPRY2, ST6GALNAC5, SYT4, SYT6, TMEM130, TMEM178A, TMEM59L, TSPAN13, UNC119

Column: NIHMS1532632-supplement-sup_tab2.xlsx-2a_NMF_Programs-Unnamed_29
Caption: was applied to define underlying transcriptional programs specific to each tumour (ED Figure 5a,b; **Supplementary Table 2a**)  Supplementary Table 2: Transcriptional programs
Genes (30): ACAT2, ANAPC13, AP5M1, B2M, BTG3, CKS1B, DCXR, DEK, GINS2, GMNN, H2AZ1, H4C3, HMGB2, KNSTRN, MAD2L1, MCM5, MCM7, MGP, MYC, NASP, NEFM, NUDCD2, PCLAF, PCNA, PRIM1, RRM1, SNRPB, TMPO, TYMS, UBE2T

Column: NIHMS1532632-supplement-sup_tab2.xlsx-2a_NMF_Programs-Unnamed_30
Caption: was applied to define underlying transcriptional programs specific to each tumour (ED Figure 5a,b; **Supplementary Table 2a**)  Supplementary Table 2: Transcriptional programs
Genes (28): APRT, ATP5PO, COX5B, DYNLT1, H3-3A, HSPB1, MGP, NDUFAB1, NDUFB7, NME2, OST4, PFDN5, RPL35, RPL35A, RPL36, RPS12, RPS15A, RPS16, RPS18, RPS19, RPS21, RPS27, RPS7, SEC61B, SNRPD2, TMA7, TMEM258, UQCRH

Column: NIHMS1532632-supplement-sup_tab2.xlsx-2a_NMF_Programs-Unnamed_31
Caption: was applied to define underlying transcriptional programs specific to each tumour (ED Figure 5a,b; **Supplementary Table 2a**)  Supplementary Table 2: Transcriptional programs
Genes (28): ANXA2, ASS1, ATP6V0E1, CA4, CD9, COPB1, CRIP2, EGR1, EIF2B4, ERLIN1, FOS, GLOD4, GSTA4, H3-3A, HEY1, LEMD1, MPC1, MRFAP1L1, PCMT1, PRKRA, PSMA1, RASGEF1B, SAMD3, SDCBP, SLC6A3, SPOCK1, TMEM230, TUBA1C
